Paper: PMC11588665 (part 1 of 3)
Source: Rummagene, which extracts columns of genes from supplementary tables. Genes are given as human symbols even where the study used another organism, and not in the table's order.

Column: 41590_2024_2018_MOESM2_ESM.xlsx-Supplementary_Table_3-Unnamed_1
Genes (30): CDT1, KIFC1, UBE2C, TPX2, MND1, TYMS, CDCA3, CDK1, AURKB, GTSE1, PLK1, CCNA2, KNL1, POC1A, SGO1, TOP2A, BIRC5, MKI67, CDKN3, HMMR, PKMYT1, ASPM, RRM2, TK1, NUF2, CCNB2, PCLAF, CENPF, CDCA8, DEPDC1B

Column: 41590_2024_2018_MOESM2_ESM.xlsx-Supplementary_Table_3-Unnamed_2
Genes (29): RHOB, CDC42EP3, BAG3, HSPA1B, HSPH1, SGK1, GADD45B, IER5, HSPB1, CDKN1A, ARC, TNFSF9, HSPA6, DNAJB1, RGS2, JUN, SERPINH1, DUSP1, PHLDA2, IER3, NR4A1, CD83, TNFSF14, RASD1, DNAJB4, KLF10, HSPA1A, RGS16, HSPA2

Column: 41590_2024_2018_MOESM2_ESM.xlsx-Supplementary_Table_3-Unnamed_3
Genes (28): IPCEF1, PDE3A, PGM2L1, NELL2, CHN1, ZCCHC12, STXBP6, VCL, TTN, CADM1, UVRAG, GYPC, CDON, IRAG2, PTPN14, ZBTB16, RCN1, CLEC2D, TIAM1, MERTK, RGS1, ITPR1, TCF4, MICAL2, PRKD1, JAML, FBXO32, DLC1

Column: 41590_2024_2018_MOESM2_ESM.xlsx-Supplementary_Table_3-Unnamed_4
Genes (28): P4HA1, MT-CO1, ERO1A, ENO1, NXPH4, HILPDA, HK2, GAPDH, FAM162A, MIF, PGK1, PGAM1, BEND5, ARLN, EGLN1, MTFP1, LDHA, ALDOA, SLC2A1, TPI1, MT3, COXFA4L2, ALDOC, MIMS1, GPI, PFKFB4, ENO2, BNIP3

Column: 41590_2024_2018_MOESM2_ESM.xlsx-Supplementary_Table_3-Unnamed_5
Genes (29): MAGEF1, MPG, MPST, COTL1, RGL4, BIK, ANXA5, HAP1, GSTM1, TMEM14C, TMEM256, NPDC1, ZG16B, TSHR, TCEAL4, CORO1B, MYL6B, RGS10, MSRA, ETFB, RHOC, FGFBP2, APOBEC3C, IFI6, MEOX1, C12orf75, ETHE1, THY1, MT1X

Column: 41590_2024_2018_MOESM2_ESM.xlsx-Supplementary_Table_3-Unnamed_6
Genes (29): GK, TRIB3, CD63, CAMTA2, CD59, HTATIP2, NFKB2, CD58, ADI1, DRC9, ANXA2, TRAF4, HMGA1, CYB5A, ZC3H12D, LGALS3, SLC7A1, TNFRSF18, SLC1A5, PSAT1, PYCR1, HYOU1, CD82, TNFRSF4, RELB, SEC11C, WARS1, TXN, GNG4

Column: 41590_2024_2018_MOESM2_ESM.xlsx-Supplementary_Table_3-Unnamed_7
Genes (29): CD52, PTPRCAP, DCXR, GIMAP7, CSTB, GIMAP1, IFITM1, PPP1CA, S100A4, AP3S1, S1PR1, NHERF1, CYBA, TUBA4A, LY6E, TCF7, CDC25B, IFITM2, CPA5, ITGB2, LSP1, FKBP11, LIMD2, S100A6, FCMR, CORO1A, SELPLG, S1PR4, GMFG

Column: 41590_2024_2018_MOESM2_ESM.xlsx-Supplementary_Table_3-Unnamed_8
Genes (30): GIMAP6, HDAC9, SYNE2, BATF, BCL3, GZMA, MVP, TRIM22, LY96, FAS, ARID5A, MYO1G, STAT1, GREM2, KRT10, CYBA, EPSTI1, MTHFD2, MX1, PIM2, IFITM1, PRELID1, GIMAP5, HAPLN3, MXD3, LRG1, SOCS3, GIMAP7, GSDMD, FLOT1

Column: 41590_2024_2018_MOESM2_ESM.xlsx-Supplementary_Table_3-Unnamed_9
Genes (28): PASK, TCF7, PCBP3, GFPT2, CDCA7, ENG, TNFSF13B, VSIR, AQP3, SIRPG, SCML4, GPR171, ADA2, CPNE7, TC2N, ITGB7, IL16, COTL1, MCUB, LRRC8D, PLAAT4, EEIG1, CPM, CD52, CAPG, NMB, C1orf162, LBH

Column: 41590_2024_2018_MOESM2_ESM.xlsx-Supplementary_Table_3-Unnamed_10
Genes (30): PYCR1, DNAJC3, GMPPB, CALR, SELENOS, HSPA5, KDELR2, SRPRB, TMED2, SEC61B, PDIA6, PDIA3, PPIB, DNAJB11, P4HB, HM13, HYOU1, ARF4, NANS, SDF2L1, SEC11C, WARS1, OSTC, XBP1, HSP90B1, MYDGF, DNAJB9, AARS1, PDIA4, MANF

Column: 41590_2024_2018_MOESM2_ESM.xlsx-Supplementary_Table_3-Unnamed_11
Genes (26): NAMPT, SYTL3, BTG1, WSB1, GDE1, TAF1D, CYTIP, CREM, SEC24A, EMD, RNMT, BLVRB, CHST12, ZNF331, JMY, GEM, PBX4, DCXR, P4HA1, RORA, PHTF2, RGS1, LDHA, AREG, ABCG1, SEC14L1

Column: 41590_2024_2018_MOESM2_ESM.xlsx-Supplementary_Table_3-Unnamed_12
Genes (27): PGD, ATP1B3, TXNRD1, PCNA, COA6, ATP6V0A1, TIGAR, NQO1, PRDX1, FTL, CD59, PLEKHF1, MSC, IL17RE, GABARAPL1, SQSTM1, HMOX1, PIR, CCDC15, PLEKHM3, TXN, SLC44A1, ADI1, NPC2, FUCA1, GSTP1, TALDO1

Column: 41590_2024_2018_MOESM2_ESM.xlsx-Supplementary_Table_3-Unnamed_13
Genes (28): CXCL8, ELL2, ST8SIA4, NR4A2, DNAJB1, IL13, CXCL3, BIRC3, HSPA1B, DNAJA4, GEM, NR4A3, ATF3, BHLHE40, BCL2A1, ZNF331, NR4A1, SERPINB9, HSPA6, NFKBID, HSPH1, SDR42E2, TNFRSF9, HSPA1A, REL, CCL20, HSPD1, HSPB1

Column: 41590_2024_2018_MOESM2_ESM.xlsx-Supplementary_Table_3-Unnamed_14
Genes (27): ERO1A, PGK1, GPI, MIF, ZNF395, P4HA1, GPR146, ENO1, GAPDH, BICDL2, BNIP3, TPI1, FAM162A, PGAM1, PAICS, RAB20, PFKFB4, AK4, HILPDA, ALDOC, PKM, LDHA, MT3, P4HA2, PAM, ENO2, BNIP3L

Column: 41590_2024_2018_MOESM2_ESM.xlsx-Supplementary_Table_3-Unnamed_15
Genes (25): PHC3, FAM227B, SRGAP3, IGF2R, AHR, TUBB4A, HIPK2, WBP2NL, SLC5A3, MACF1, NUMA1, TSHZ3, FBXL22, GALE, TRERF1, MAP3K5, RUNX1, LCA5, PSD3, FYCO1, AHI1, YPEL2, SOS1, LZTS1, AIFM2

Column: 41590_2024_2018_MOESM2_ESM.xlsx-Supplementary_Table_3-Unnamed_16
Genes (30): HSH2D, TXNIP, CD74, GZMB, HCST, CXCL13, AOAH, NPC2, AQP3, PDCD4, TENT5C, SRGN, LAX1, CTSW, SLC1A4, MAD1L1, CCND3, PACSIN2, IFI27L2, HLA-DPA1, NSMCE1, GZMM, JAML, CD3G, HPGD, TMIGD2, GYG1, LAPTM5, CTSB, TSC22D3

Column: 41590_2024_2018_MOESM2_ESM.xlsx-Supplementary_Table_3-Unnamed_17
Genes (26): RHBDD2, PRMT9, TRAM1, POLB, FAM177A1, SYTL3, DNAJB9, TMEM184C, ARF4, HERPUD1, CTH, PER1, SEC24A, TUBA4A, XBP1, HSPA5, BNIP3L, EMD, LMAN1, SELENOK, NR4A2, SERP1, TAF1D, MANF, HSP90B1, AMPD2

Column: 41590_2024_2018_MOESM2_ESM.xlsx-Supplementary_Table_3-Unnamed_18
Genes (26): TET2, HUWE1, ARHGEF7, TGFBR3, SLFN5, MYH9, IQGAP1, GOLGB1, ULK1, ZNF292, PROX1, ELP1, H1-4, SLC5A3, ITK, BOD1L1, TSHZ2, NFAT5, CEP152, ITPR1, MACF1, BCL6, PLEC, CHD4, SPTAN1, VCL

Column: 41590_2024_2018_MOESM2_ESM.xlsx-Supplementary_Table_3-Unnamed_19
Genes (29): DLX1, PAICS, HAGHL, POLR1G, SLC27A5, PGK1, RBBP7, FAM162A, RNASET2, TRAP1, CREM, CCDC57, ENO1, HSPE1, NOLC1, VGF, NME1, MAT2A, TYMP, FABP5, TPI1, SLIRP, TFAP4, CMSS1, NOP16, DCTPP1, CKS1B, SMKR1, DLL3

Column: 41590_2024_2018_MOESM2_ESM.xlsx-Supplementary_Table_3-Unnamed_20
Genes (27): PER1, RAB8B, SRSF2, BHLHE40, CSRNP1, RGS1, MASTL, G3BP2, GADD45B, CYTIP, ZC3HAV1, BIRC3, DUSP10, PIM3, CD69, DDIT4L, SLC2A3, GLA, GNA13, TUBB2A, ZNF331, FOSL2, JUNB, DUSP2, NR4A1, DUSP4, CD28

Column: 41590_2024_2018_MOESM2_ESM.xlsx-Supplementary_Table_3-Unnamed_21
Genes (27): FICD, PYCR1, SLC1A5, CIP2A, APOBEC3H, AEN, FBXO22, TRIAP1, MDM2, BAX, AK4, PCLAF, MYDGF, NUCB2, PLAGL1, SEC11C, PDIA6, PMAIP1, RPS27L, BBC3, FDXR, SLC35B1, PSAT1, TK1, TRIP6, UBE2C, SESN1

Column: 41590_2024_2018_MOESM2_ESM.xlsx-Supplementary_Table_3-Unnamed_22
Genes (28): ABRACL, FTH1, KRT86, MT1E, CD3G, BLOC1S1, NQO1, TMIGD2, LIMD2, CD9, S100A4, IGFLR1, S100A6, CDC25B, DBI, LMO4, ITGB7, KRT1, EGLN3, CD52, KRT7, PYCARD, SEPTIN6, S100A11, LSP1, LAT, TRAF3IP3, MYL6

Column: 41590_2024_2018_MOESM2_ESM.xlsx-Supplementary_Table_3-Unnamed_23
Genes (29): GIMAP1, TC2N, SOCS3, ADAM12, PLAAT4, PPP1R3B, GLIPR1, UPP1, GIMAP6, HDAC9, SYNE2, DUSP1, ATP2B4, JAK3, PIK3CD, GIMAP2, F2R, AQP3, FOS, GIMAP7, FYB1, HPGD, FURIN, CXCR6, GIMAP5, ADAM19, IFITM1, GBP2, NCDN

Column: 41590_2024_2018_MOESM2_ESM.xlsx-Supplementary_Table_3-Unnamed_24
Genes (26): MAP3K13, GLDC, TSPAN13, IRF4, CD226, PIM2, HAPLN3, ABI3, FES, CLTCL1, SH2D1A, SERPINB1, PTHLH, RNF32, IL26, MXD3, SGK1, ARID5A, TYMP, GSAP, ODAPH, CYB561, ETV7, PTPN13, PIK3C2B, GBP5

Column: 41590_2024_2018_MOESM2_ESM.xlsx-Supplementary_Table_3-Unnamed_25
Genes (29): CSTB, NDUFB3, ACTB, FTL, POLR3GL, MRPL40, CD52, LAMTOR1, CXCL13, ANXA2, DOK1, ANXA1, TRAPPC1, B2M, FKBP1A, ARPC4, GSTP1, COPZ1, C1orf162, NDUFA7, PGLS, PPP1CA, METTL5, HIGD1A, BAX, ATP5MC1, EMP3, GPR171, PPT1

Column: 41590_2024_2018_MOESM2_ESM.xlsx-Supplementary_Table_3-Unnamed_26
Genes (27): MT1X, MIF, LDHA, ENO2, TAF1D, TNFAIP3, GNA15, GPI, RELB, PDCD1, CREM, MT-ND4, NFKB2, PER1, MT2A, FOS, TUBB, WSB1, P4HA1, AHCY, AK4, HSPD1, FAM162A, BNIP3, DDIT4, NGLY1, GGA2

Column: 41590_2024_2018_MOESM2_ESM.xlsx-Supplementary_Table_3-Unnamed_27
Genes (27): SHF, TBC1D4, LY75, IL2RA, IRS2, CD7, TIGIT, IKZF2, ABHD17B, SELL, ST7, CTLA4, GBP5, FOXP3, ACP5, CD27, TTN, TNIK, CARD16, EPHX2, SPOCK2, CCDC141, SORL1, PYHIN1, IPCEF1, TNFRSF4, ALCAM

Column: 41590_2024_2018_MOESM2_ESM.xlsx-Supplementary_Table_3-Unnamed_28
Genes (30): DNAJB1, CSF2, SERPINH1, TNFSF9, RGS16, HSPA6, GADD45B, CD83, ATF3, BAG3, NFKBIA, S100A8, IER5, HSPH1, G0S2, RGS2, NR4A2, CD69, GADD45G, HSPB1, JUN, UBC, HSPA1A, NR4A1, NFKBIZ, HSPA1B, RGS1, IL22, DUSP2, PPP1R15A

Column: 41590_2024_2018_MOESM2_ESM.xlsx-Supplementary_Table_3-Unnamed_29
Genes (29): ENG, CLU, PBXIP1, TRDMT1, SEPTIN6, AXIN1, UBXN11, GPR171, DPM2, PRC1, PLEC, DAPK2, TNFAIP8, CXCR3, EPB41, PUS7, CCDC97, ATXN7, THOC2, ENTREP3, CPNE3, CAPN2, ITGB2, STING1, SOCS3, MT-ND6, IFITM1, EVL, DUSP18

Column: 41590_2024_2018_MOESM2_ESM.xlsx-Supplementary_Table_3-Unnamed_30
Genes (27): KIR2DL4, BLK, HSBP1, TBXAS1, NCF4, NKG7, ENTPD1, CYP1B1, IFITM10, TMIGD2, RARRES2, PPFIBP1, ZDHHC12, GZMB, RAMP1, TIMP1, CTSW, FUCA1, SH2D2A, IGFLR1, GNLY, H1-0, GZMA, NQO1, LSP1, IL22, HINT2

Column: 41590_2024_2018_MOESM2_ESM.xlsx-Supplementary_Table_3-Unnamed_31
Genes (28): TNFRSF9, TENT4B, SLC38A2, SLC7A5, DDX3Y, ZNF331, TPI1, DRC9, XCL1, CD247, GSPT1, CHN1, MAFF, MYO1E, PLIN2, STAT5A, LYST, GK, SLC2A1, HK2, CKS1B, BCAT1, ADGRE5, HILPDA, UBE2F, CTSD, MIMS1, IRAG2

Column: 41590_2024_2018_MOESM2_ESM.xlsx-Supplementary_Table_3-Unnamed_32
Genes (30): PRDX2, CD53, TMEM14C, TSTD1, TMBIM4, TMEM14A, SDHC, TRAPPC6A, MPG, MPV17, ANXA4, IL9R, GZMM, IFITM1, CD3G, EMB, COMT, GSTK1, ARPC1B, SRD5A3, CD3D, LCK, HPGD, DECR1, SLC1A4, SLC66A3, GSDMD, ETFB, PDCD4, S100A4

Column: 41590_2024_2018_MOESM2_ESM.xlsx-Supplementary_Table_3-Unnamed_33
Genes (27): ID3, HYPK, TNF, NUAK2, SGK1, ARC, RHOB, ARL4D, IER5, RASD1, HSPA1B, JUN, GADD45B, ID1, PLK2, RGS2, DUSP1, HSPA1L, DNAJB4, H2BC18, HSPA6, RGS16, HSPA1A, IER3, DNAJB1, CCDC121, SNAI1

Column: 41590_2024_2018_MOESM2_ESM.xlsx-Supplementary_Table_3-Unnamed_34
Genes (30): TNFSF14, GPN1, FABP5, CDC42EP3, CIART, ZFAND2A, HSPA8, HSP90AA1, HSPB1, CACYBP, HSPA6, HSPE1, HSP90AB1, FASLG, SEMA7A, HSPA1B, AHSA1, DNAJB1, CSF1, HSPA1A, USPL1, GEM, UBB, HSPH1, THBS1, DNAJA4, SERPINH1, SOD1, BAG3, HSPD1

Column: 41590_2024_2018_MOESM2_ESM.xlsx-Supplementary_Table_3-Unnamed_35
Genes (23): CPM, ABCC9, SLC7A10, IL26, ADGRG1, RTP5, ADTRP, SIRPG, IGLON5, LAG3, TSPAN13, PALLD, LRRN3, BMP3, GZMH, CXCR3, NKG7, GNLY, FNDC9, CXCL13, SNAP25, CAVIN3, GZMB

Column: 41590_2024_2018_MOESM2_ESM.xlsx-Supplementary_Table_3-Unnamed_36
Genes (26): TMSB4X, TIMP1, IL7R, GPR183, PLAAT3, TMEM154, H1-10, FOS, ITGB7, H1-3, CDCA7, ZBTB16, LIME1, CCR4, PTPN14, H1-4, CD74, PLAAT4, OXNAD1, EVL, TCF7, HLA-DQA1, CD40LG, IL16, HLA-DQA2, TSPAN2

Column: 41590_2024_2018_MOESM2_ESM.xlsx-Supplementary_Table_3-Unnamed_37
Genes (28): PSMC3, CCT5, HMOX1, PSMD14, NQO2, FTL, GSTP1, TALDO1, GCLM, SRXN1, PSMB6, PSMD11, PRDX1, NQO1, PSMC1, PSMB7, PSMD1, PSMA3, HNRNPA2B1, GSR, ADRM1, PPIF, PSMD2, TXN, KEAP1, SQSTM1, CCT3, TXNRD1

Column: 41590_2024_2018_MOESM2_ESM.xlsx-Supplementary_Table_3-Unnamed_38
Genes (30): YARS1, PGAM1, AREG, LY9, P4HA1, CD247, ENO1, ABCG1, SLC16A3, SNX9, CHN1, CREM, GK, CYTIP, RABGGTB, SEC14L1, RORA, BNIP3, GPI, TFAP2A, RNF144B, NAMPT, TPI1, ARID5B, CRELD2, SYTL3, CCNG2, LDHA, FAAH2, TAF1D

Column: 41590_2024_2018_MOESM2_ESM.xlsx-Supplementary_Table_3-Unnamed_39
Genes (28): FOSL2, RHOH, JUNB, SUN1, CCL20, BHLHE40, SERPINB9, GADD45B, SLC2A3, PIM3, ZFP36, NFKBIA, TUBA4A, PRR7, ZNF331, NR4A2, NR1D1, REL, CCR7, TNFAIP3, IL21R, NR4A1, PER1, STARD7, BCL2L1, IL13, BIRC3, NFKBID

Column: 41590_2024_2018_MOESM2_ESM.xlsx-Supplementary_Table_3-Unnamed_40
Genes (28): KMT2C, AGO2, ARHGAP35, DGKH, MYH9, AHNAK, FYCO1, SYNE2, AKNA, SPTAN1, TET2, NLRP1, TAOK1, PPP1R16B, UBR5, AP2B1, TAF1, FLNA, HEG1, RPL13A, UBR4, PLEC, ATP2B4, TSPOAP1, POLR2A, LMNA, CYTH4, NUMA1

Column: 41590_2024_2018_MOESM2_ESM.xlsx-Supplementary_Table_3-Unnamed_41
Genes (29): UBC, HSPE1, UBB, ZC3H12A, HSPB1, DNAJB1, RGS16, HSPA6, PPP1R15A, DUSP1, HSPA1B, HBEGF, CACYBP, ZFAND2A, NR4A1, RGS2, NFKBIA, G0S2, IER5, HSP90AA1, HSPA8, IER3, HSPH1, SERPINH1, GADD45G, HSPA1A, GEM, BAG3, JUN

Column: 41590_2024_2018_MOESM2_ESM.xlsx-Supplementary_Table_3-Unnamed_42
Genes (27): GNLY, CD3D, CD53, C20orf204, SLC1A4, PPFIBP1, KLRC1, NICOL1, NKG7, IL1R2, FUCA1, MOCOS, SLC39A6, CSF1, IGLON5, GZMB, SH2D2A, CHURC1, GYG1, CYBA, NSMCE1, GPR171, ENTPD1, KIR2DL4, PRF1, PCSK1N, CTSD

Column: 41590_2024_2018_MOESM2_ESM.xlsx-Supplementary_Table_3-Unnamed_43
Genes (29): PTPN6, CRIP1, SH3BGRL3, CISD3, EVL, TNP1, CD52, MB, LAPTM5, ZAP70, OAS1, CAPG, NCR3, PECAM1, LY6E, C1orf162, GSN, CXCR3, UBXN11, CD37, PDZK1, LTB, PSMB9, PYCARD, IGFBP5, TBC1D10C, STAT1, CTSH, ZNF683

Column: 41590_2024_2018_MOESM2_ESM.xlsx-Supplementary_Table_3-Unnamed_44
Genes (28): STK17A, CENPU, BCL6, ELF1, C21orf91, TFAP4, LITAF, BBC3, GATA3, NR1D1, HNRNPL, MYB, FAM3C, SCML4, ZFP36L1, MATR3, MIDEAS, FAM117A, LEF1, LYSMD2, PASK, SCPEP1, FGFR1OP2, ZNF267, YARS1, ICOS, H2AZ1, IPCEF1

Column: 41590_2024_2018_MOESM2_ESM.xlsx-Supplementary_Table_3-Unnamed_45
Genes (29): AK4, GNA15, TNFAIP3, ZNF331, ANKRD37, GPI, TUBA4A, ENO2, PER1, P4HA1, BHLHE40, BNIP3L, ARG2, FAM162A, LDHA, PFKFB4, ENO1, PGAM1, SLC2A3, GBE1, MIMS1, RGS1, GAPDH, FOSL2, TPI1, BNIP3, HILPDA, ALDOA, HK2

Column: 41590_2024_2018_MOESM2_ESM.xlsx-Supplementary_Table_3-Unnamed_46
Genes (29): KIF25, REL, BCL2L1, BIRC3, TRAF4, TRAF1, TNFRSF9, VCAM1, EGR2, PRDX1, SHF, ADGRE5, XCL1, ACVR1, NEK8, CSF2, CRTAM, NOP14, COXFA4L3, TNFRSF8, TNFSF4, ECE1, TNFRSF4, DUSP4, CCL1, CD82, SEMA4A, SQLE, TNFRSF18

Column: 41590_2024_2018_MOESM2_ESM.xlsx-Supplementary_Table_3-Unnamed_47
Genes (30): WARS1, AARS1, CRELD2, SYVN1, P4HB, HSP90B1, PYCR1, HSPA5, ADI1, MYDGF, XBP1, SHMT2, PSAT1, SEC11C, CEBPG, CALR, CAMTA2, PDIA6, HYOU1, HERPUD1, CDK2AP2, HSPA13, TARS1, DNAJB9, DNAJB11, DNAJC3, TRIB3, SDF2L1, PDIA4, MANF

Column: 41590_2024_2018_MOESM2_ESM.xlsx-Supplementary_Table_3-Unnamed_48
Genes (29): LTB, FTH1, DUSP1, SPOCK2, ZNF331, KLF2, CD28, KLF3, NR4A2, SH3TC1, HLA-DPB1, SESN3, CCR4, TNIK, FOXP3, PIK3R1, IL7R, TCF7, PABPC1, SAT1, GIMAP4, IKZF3, FOS, S1PR1, PASK, SELL, TNFRSF25, CD7, TAF1D

Column: 41590_2024_2018_MOESM2_ESM.xlsx-Supplementary_Table_3-Unnamed_49
Genes (30): OAS3, CMPK2, UBE2L6, IFI35, OASL, OAS2, PLSCR1, LY6E, LAP3, ISG20, PARP9, IFITM1, ISG15, IFI6, IFIT3, TRIM22, DDX60, EIF2AK2, STAT1, MX2, IRF7, MX1, EPSTI1, SAMD9L, XAF1, HERC5, IFIT1, IFIH1, OAS1, RSAD2

Column: 41590_2024_2018_MOESM2_ESM.xlsx-Supplementary_Table_3-Unnamed_50
Genes (27): NQO2, PSMB2, PPP1R14C, NQO1, FTL, BRF2, PPP1R15A, ADRM1, TXN, SRXN1, HNRNPA2B1, KLHL18, SAR1B, MPDU1, PRDX1, RCBTB2, SQSTM1, GPX4, TXNRD1, GPAT3, VCP, RHEB, SLAMF7, HMOX1, STIP1, RDH10, FTH1

Column: 41590_2024_2018_MOESM2_ESM.xlsx-Supplementary_Table_3-Unnamed_51
Genes (29): CPNE7, CEBPD, FUT7, CTSW, KRT86, GZMA, SOCS1, CRIP1, SARDH, LAIR2, MATK, TIMP1, MMP25, ACP5, ITGA1, CAPG, GPR171, PRF1, S100A4, S100A6, HTRA1, LIMD2, MPG, CXCR3, PLPP1, SPINK2, RCBTB2, CCL5, C20orf204

Column: 41590_2024_2018_MOESM2_ESM.xlsx-Supplementary_Table_3-Unnamed_52
Genes (29): BIRC3, SLC2A3, BNIP3L, TNFAIP3, ENO1, MIF, NAMPT, RPL13A, PGAM1, HSPD1, HSP90B1, ZFP36L2, TUBB, NINJ1, BHLHE40, ITM2C, GAPDH, TPI1, DDIT4, FAM162A, P4HA1, AK4, ID2, TUBA4A, UBE2F, LMAN1, GPI, ZFP36, LDHA

Column: 41590_2024_2018_MOESM2_ESM.xlsx-Supplementary_Table_3-Unnamed_53
Genes (29): CDC20, TNFRSF9, CCL1, XCL1, SEMA4A, CCND1, CRTAM, RASD2, NTRK1, TIE1, RGS16, EGR2, MB, RGCC, FAM131C, SLC35G2, SHF, XCL2, ADGRE5, CSF2, IL2RA, CST6, TNFSF4, CYP1B1, AQP3, GNG8, RARRES2, DUSP2, TNFRSF8

Column: 41590_2024_2018_MOESM2_ESM.xlsx-Supplementary_Table_3-Unnamed_54
Genes (29): RGCC, HSPA6, SAT1, ATF3, TUBB2A, HSPB1, SLC38A12, NR4A1, HSPH1, PLCG2, BAG3, GADD45B, PMAIP1, PPP1R15A, HSPA1B, CKS2, ID3, HSPA1A, HSPA8, DNAJB1, HSP90AB1, DNAJA1, ZFAND2A, DNAJB4, RASD1, GADD45G, SGK1, CD83, NFKBID

Column: 41590_2024_2018_MOESM2_ESM.xlsx-Supplementary_Table_3-Unnamed_55
Genes (30): TNFSF14, HSP90AA1, CGAS, HSPE1, BAG3, HSPA1A, HSPB1, PLAUR, ZFP36L1, UBE2S, DNAJA4, CDKN2C, HSPH1, DNAJB1, CACYBP, DOK2, HSPA6, ZFAND2A, GLA, MRPL18, HSPA1B, HSPA8, DNAJA1, UBB, RGS2, SERPINH1, UBC, SNAP23, ID2, NR4A1

Column: 41590_2024_2018_MOESM2_ESM.xlsx-Supplementary_Table_3-Unnamed_56
Genes (26): ATF7IP2, S100A4, RGS16, LSP1, SCML4, GIMAP7, RASD1, ARL4D, GSTK1, LAIR2, ID3, IER3, RHOB, TRAF3IP3, GADD45G, CD3G, TMSB10, NUAK2, SH3BGRL3, CRIP1, CD52, IER2, CORO1A, GADD45B, H2AC16, TSTD1

Column: 41590_2024_2018_MOESM2_ESM.xlsx-Supplementary_Table_3-Unnamed_57
Genes (29): AP1S3, PFKFB4, BNIP3, CCND2, TNFRSF18, MIMS1, BCAS3, IL13, ENO1, HLA-DRB5, HLA-DRB1, FAM174B, TNFRSF9, ARG2, HLA-DQA1, DRC9, FAM162A, PMAIP1, HILPDA, KDM3A, NEDD4L, PPP4R4, RASSF6, NINJ1, TNFRSF4, CXCR3, HLA-DQB1, ANKRD33B, CCND1

Column: 41590_2024_2018_MOESM2_ESM.xlsx-Supplementary_Table_3-Unnamed_58
Genes (30): CTLA4, ZNF831, CYTIP, NFKBIA, MCCC2, DUSP10, BATF, ZFP36, CREM, FOXN2, IL21, FAS, FAM177A1, PPP4R2, TSC22D3, RAB9A, AGPAT4, RIPK2, CXCR4, CRYBG1, CD28, GNAI1, TXNIP, BTG1, TP53BP2, CCNH, MFHAS1, TIPARP, NAMPT, LAPTM5

Column: 41590_2024_2018_MOESM2_ESM.xlsx-Supplementary_Table_3-Unnamed_59
Genes (29): MAOA, SFN, KYNU, PARK7, TCEAL3, MPST, SCRG1, BEX2, KRT7, DEPTOR, LRG1, NME4, FBLN5, DIO2, PLK2, ISG15, GZMM, TCEAL4, PCSK1N, CREG1, TTC29, GZMA, SERPINA1, PTPN3, BATF3, CTHRC1, THY1, MYO1E, CAPG

Column: 41590_2024_2018_MOESM2_ESM.xlsx-Supplementary_Table_3-Unnamed_60
Genes (29): SDF2L1, AREG, IL33R, UBE2A, H2AZ1, PRDX5, SSR3, PSMB2, TXNRD1, SRI, NUDT16, ATP6V1D, PSMB7, FTL, PPIB, PLPP5, COA6, YIF1A, MANF, UVRAG, SMC3, SEC11C, MYDGF, TMEM208, TGS1, CKS1B, PRDX1, NDUFS8, SMCO4

Column: 41590_2024_2018_MOESM2_ESM.xlsx-Supplementary_Table_3-Unnamed_61
Genes (29): CRADD, PIM3, EXOC3, TNFRSF4, FAAH2, EMD, NFKB2, SYTL3, SMC5, ATP1B3, SYNGR2, CRELD2, VIM, RORA, CAMTA2, CD82, CMSS1, CTNNA1, HSPD1, PPM1N, REL, NINJ1, BNIP3L, ZNF331, ZC2HC1A, TNIP1, PSMD13, CHD2, JMY

Column: 41590_2024_2018_MOESM2_ESM.xlsx-Supplementary_Table_3-Unnamed_62
Genes (30): GNPTG, MXD3, ARPC1B, PPP1CA, IL6R, ODF2L, CD99, HPGD, GALK1, HMGN3, REXO2, PDCD4, PRDX2, CD59, CD151, NICOL1, SUSD3, CD53, BLOC1S1, MT-ND6, XRN2, GPR171, SLC25A3, POLR2L, IKZF3, CYBA, B2M, TPGS2, GIMAP5, FKBP11

Column: 41590_2024_2018_MOESM2_ESM.xlsx-Supplementary_Table_3-Unnamed_63
Genes (30): BRIP1, ORC6, TYMS, FEN1, MCM4, UHRF1, CENPU, NASP, MCM3, DTL, TCF19, BRCA1, CDC45, DYNC2I2, CDC6, MCM7, WDR76, E2F1, CHEK1, FAM111B, CDT1, MCM2, GINS2, DUT, MCM10, HELLS, MCM5, CLSPN, ATAD5, PSMC3IP

Column: 41590_2024_2018_MOESM2_ESM.xlsx-Supplementary_Table_3-Unnamed_64
Genes (30): CDC20, CDKN3, PRR11, FOXM1, PRC1, CKAP2L, CEP55, KIF11, HMMR, CDK1, CENPF, CCNB1, GTSE1, CCNA2, AURKB, NUSAP1, NDC80, CCNB2, PBK, MKI67, UBE2C, ASPM, DLGAP5, CDCA2, TOP2A, TPX2, CENPE, CDCA8, PLK1, BIRC5

Column: 41590_2024_2018_MOESM2_ESM.xlsx-Supplementary_Table_3-Unnamed_65
Genes (21): CLU, PRRG2, HNRNPA2B1, TSPAN13, CCDC88A, BIRC5, TSPOAP1, PTTG1, HMGB3, SACK1D, HMGN2, CCDC181, LMNB1, LRRCC1, MROH8, TIMELESS, TROAP, HDGF, CENPW, STMN1, ANP32E

Column: 41590_2024_2018_MOESM2_ESM.xlsx-Supplementary_Table_3-Unnamed_66
Genes (25): DUSP5, GZMA, RAB3D, HLA-DRB1, TGM2, SLC16A3, DDIT4, NFKBIZ, ICAM1, SIAE, NFKBIA, ITGAX, WNT11, EGR1, IER3, TNF, NR4A1, ZC3H12A, METRNL, DUSP2, DAPK2, NECTIN4, EGR3, CSF2, HLA-DRA

Column: 41590_2024_2018_MOESM2_ESM.xlsx-Supplementary_Table_3-Unnamed_67
Genes (30): PPP1R14B, TMSB10, CFL1, COX7B, PHB1, LGALS1, LDHA, PRELID1, NDUFB2, MT1X, NME1, NME2, MRPL52, PRDX1, HSP90AB1, BOP1, C1QBP, EIF4A1, EIF5A, ATP5MF, MIF, SRM, SH3BGRL3, ACTB, PSME2, ACTG1, GAPDH, ENO1, ATP5MC1, RPS26

Column: 41590_2024_2018_MOESM2_ESM.xlsx-Supplementary_Table_3-Unnamed_68
Genes (25): FOSB, DNAJB1, ANXA1, SLC2A3, MAST4, GPR155, TSC22D3, H1-10, MYBL1, HSPA1A, FXYD7, LTB, CXCR4, CARS1, SYNE2, PPP1R15A, C20orf204, GIMAP4, NEB, CCL5, DUSP1, BBC3, FOS, ZFP36L2, KLF2

Column: 41590_2024_2018_MOESM2_ESM.xlsx-Supplementary_Table_3-Unnamed_69
Genes (28): EPHB6, TBC1D4, LAIR2, IKZF2, CCDC141, PMAIP1, SOX4, IRS2, CD27, CTLA4, CD7, TSHZ2, LAYN, TOX, FAM184A, TIGIT, RTKN2, FANK1, FOXP3, POU3F1, TNFRSF9, BMP2K, CD79B, ID3, TSC22D1, SIRPG, ZC2HC1A, TIAM1

Column: 41590_2024_2018_MOESM2_ESM.xlsx-Supplementary_Table_3-Unnamed_70
Genes (30): RPS3, RPS27, RPS18, RPS14, RPL7A, RPL37, RPL41, RPS19, RPS26, RPL37A, RPL35A, RPL36A, RPL23A, RPS25, RPS24, RPL34, TPT1, RPL35, RPL10, RPS15A, RPL36, RPS27A, RPL29, RPS12, RPS15, RPL32, RPL39, RPL13, RPL26, RPS23

Column: 41590_2024_2018_MOESM2_ESM.xlsx-Supplementary_Table_3-Unnamed_71
Genes (28): MATK, PDCL3, NSMCE1, TUBA1C, PNP, TPRKB, RPL22L1, MTHFD2, UBE2S, PPA1, NBAS, BUD31, HSPB1, RCAN2, CHCHD5, GYG1, DDAH2, VAMP5, PRDX6, KGD4, OASL, FKBP1A, RGS2, UQCC5, CPNE7, GSTP1, KRT7, GNA15

Column: 41590_2024_2018_MOESM2_ESM.xlsx-Supplementary_Table_3-Unnamed_72
Genes (27): DUSP4, JUNB, CD69, ZNF331, SRGN, TNFAIP3, TENT5C, NR4A2, DNAJB1, SLC2A3, BTG2, CXCR4, FOSB, DUSP2, IFNG, JUND, CREM, RGS1, KLF6, JUN, NR4A1, DUSP1, NFKBIZ, SLC38A2, FOS, BTG1, ZFP36

Column: 41590_2024_2018_MOESM2_ESM.xlsx-Supplementary_Table_3-Unnamed_73
Genes (29): NKG7, LGALS3, IFNL1, SKA2, C20orf204, GNLY, BCAT1, GZMB, PROCA1, SLC1A5, PPA1, MATK, SLC27A2, TXN, HLA-DPA1, UCP2, SNX10, PYCARD, IGFBP5, PTTG1, JPT1, ACAA2, IL26, HLA-DPB1, CDK2AP2, MZB1, COTL1, HLA-DQA1, PMVK

Column: 41590_2024_2018_MOESM2_ESM.xlsx-Supplementary_Table_3-Unnamed_74
Genes (18): ABCA5, CHN2, AK9, CCR4, TRIM56, CNTNAP1, AHI1, ZNF649, MYBL1, TRIM73, SAMD4A, PIM1, TTN, AFDN, ARHGAP12, ICA1L, SLC22A5, ZNF891

Column: 41590_2024_2018_MOESM2_ESM.xlsx-Supplementary_Table_3-Unnamed_75
Genes (25): MAL, RIC3, CD7, KLF3, FCMR, GNAQ, IL7R, CMTM8, APP, SH3YL1, ABLIM1, IFI44L, CCR7, SORL1, KLF2, SELL, CD8A, PRKCB, CD8B, TCF7, KLRB1, SERINC5, HRH2, SESN3, ZNF626

Column: 41590_2024_2018_MOESM2_ESM.xlsx-Supplementary_Table_3-Unnamed_76
Genes (28): IER5, H3C10, EGR1, TUBA1A, SLC12A2, PLCXD2, GADD45B, EIF4A3, FOSB, ATF7IP2, C11orf71, H2AC6, NABP1, JUN, DNAJB1, NR4A1, HSP90AA1, H2AC15, TAF4B, MXD1, HSPH1, HSPA1A, UBB, CSKMT, PRR3, HSPA1B, INTS6, HSPE1

Column: 41590_2024_2018_MOESM2_ESM.xlsx-Supplementary_Table_3-Unnamed_77
Genes (30): NFKBIA, CDKN1A, GPR35, ZFP36L2, CREM, CSRNP1, OSM, CD83, DDIT3, RAET1G, FSCN1, ZC3H12A, PFKFB3, BCL3, CXCR4, SERTAD1, CDC42EP4, SOCS3, DUSP2, KPNA2, RGCC, NR4A2, H2AX, ZFP36, TUBB2A, TUBB4B, SELENOK, CKS2, ZNF331, PER1

Column: 41590_2024_2018_MOESM2_ESM.xlsx-Supplementary_Table_3-Unnamed_78
Genes (30): ETFB, NDUFS6, NDUFAB1, SNRPD1, ERH, TOMM6, ATP5MC3, DDT, ABRACL, NKG7, SEM1, SNRPE, GIMAP4, SNRPC, POMP, VAMP5, GADD45GIP1, NSA2, NDUFB3, COX16, PSMB3, SELENOM, COX7B, PSMB10, PSMB1, GIMAP7, NOP10, ANAPC11, BANF1, COX17

Column: 41590_2024_2018_MOESM2_ESM.xlsx-Supplementary_Table_3-Unnamed_79
Genes (29): ZNF791, ANK3, ANKRD49, LRCH3, SLF2, CEP126, SLC14A1, THAP6, MBOAT2, ZNF512, MTR, SLC35F5, RNPC3, RAPGEF6, FER, ZNF230, MRNIP, TMEM106A, RBM12B, ZNF181, ZNF519, ZMAT1, TTC14, ITGA4, TRIM22, AP5M1, TRIM56, KBTBD7, NHLRC3

Column: 41590_2024_2018_MOESM2_ESM.xlsx-Supplementary_Table_3-Unnamed_80
Genes (30): RNF19A, NR4A3, PDE4D, ZNF331, AP3M2, CRYBG1, NFKBID, PFKFB3, REL, JOSD1, FOSL2, PER1, ELL2, CEMIP2, ATG2A, FAM177A1, NFKBIZ, USP36, RALGAPA1, GRAMD1B, TNFAIP3, JMY, P2RY8, NR4A2, NAMPT, ARL5B, HSPD1, SLC7A5, ATP1B3, CREM

Column: 41590_2024_2018_MOESM2_ESM.xlsx-Supplementary_Table_3-Unnamed_81
Genes (30): EIF3L, ZNF581, SAV1, IMMP1L, MAFB, PGLYRP2, C12orf75, PHPT1, PPA1, GBP1, PTPRN2, OSTC, ZCCHC9, TRMT61A, RGS10, LDHB, SNRNP25, KRT7, KRT86, TWIST1, LYN, MAL, FABP5, ZNF683, NDUFA2, TIMP1, ACOT7, UQCRH, LGALS9, VDAC1

Column: 41590_2024_2018_MOESM2_ESM.xlsx-Supplementary_Table_3-Unnamed_82
Genes (30): BTF3, TOMM7, CD52, MIF, SH3BGRL3, S100A11, S100A4, CLIC1, ATP5MG, SERF2, MYL6, EEF1B2, PFN1, EEF1G, TMSB10, PPDPF, HCST, TMA7, PPIA, IFITM1, TMSB4X, RACK1, UBA52, S100A6, ATP5MC2, S100A10, MYL12A, ATP5F1E, ARPC3, LGALS1
